Gene lists read by software from the paper's tables and supplementary files (Rummagene). Names were converted to human gene symbols, whatever the organism studied; row order is not kept.

Genes (267): ABCC2, ADGB, ADGRA1, ADH7, AFP, AKAP14, ALDOB, ALOX15, ALX1, ANKRD66, APOBEC4, BPIFB1, BPIFB4, BPIFB6, C11orf97, C1QTNF8, C1orf141, C1orf87, C22orf15, C6, C6orf118, CALML5, CAPNS2, CAPSL, CASR, CCDC17, CCDC190, CCDC60, CDH18, CDH7, CDH9, CDHR4, CEACAM18, CFAP100, CFAP107, CFAP141, CFAP161, CFAP276, CFAP43, CFAP46, CFAP52, CFAP65, CFAP73, CFAP74, CFAP77, CFAP97D2, CGB5, CHP2, CIBAR2, CIMIP1, CIMIP2B, CLDN2, CLVS2, CLXN, CNGA4, COL2A1, COX7B2, CPLX2, CSAG2, CT45A1, CT45A10, CT45A5, CTAG2, CTCFL, CYP2F1, DEFA5, DLEC1, DLK1, DNAAF1, DNAAF6, DNAH12, DNAH9, DNAI1, DNAI2, DPPA2, DRC5, DRC7, DTHD1, DYDC1, DYNLRB2, ECT2L, EPPIN, ERICH3, ERVH48-1, ERVV-2, ESX1, EZHIP, FAM216B, FAM3D, FCER2, FER1L6, FGF21, FGF4, FOXG1, FOXL3, G6PC1, GAGE1, GAGE2A, GAS2L2, GAST, GBX2, GC, GCG, GJA3, GKN1, GPR26, GRM7, HMX2, HOATZ, HOXA11, HOXD11, HOXD13, HP, HYDIN, IGF2BP1, IL5RA, INHBE, INSL4, KCNJ18, KIAA2012, KLK5, KNG1, KRT20, LBP, LGALS4, LIN28A, LIN28B, LMNTD1, LOC102723475, LRRC18, LRRC46, LRRC71, LRRC74B, LYPD2, MAGEA1, MAGEA10, MAGEA11, MAGEA2, MAGEA4, MAGEA8, MAGEA9, MAGEA9B, MAGEB1, MAGEB17, MAGEB2, MAGEC1, MAP3K19, MDGA2, MEIOC, MORC1, MORN5, MRGPRX3, MROH9, MS4A8, MUC17, MUC2, MUC5AC, MUC7, MUCL3, NBPF6, NKAIN2, NTS, NTSR1, NWD1, NXF3, OLFM3, OLFM4, OMG, OR56A3, OTX2, PACRG, PADI1, PAGE1, PAGE4, PAH, PAQR9, PCSK1, PGC, PHOX2A, PLG, POU3F3, PPP1R42, PRB1, PRB2, PRB4, PRDM9, PRLHR, PRODH2, PRR20G, PSG4, PZP, REG1A, REG4, RIPPLY2, ROPN1L, RSPO3, SAGE1, SAXO2, SCGB1A1, SCGB3A1, SEC14L3, SELENOV, SEPTIN14, SERPINB11, SERPINB12, SERPINB13, SGCZ, SLC30A10, SLC6A15, SMIM33, SNTG1, SNTN, SOHLH2, SP9, SPAG11B, SPANXB1, SPANXC, SPANXD, SPATS1, SPDYC, SPINK4, SPMIP6, SPRR2G, SPX, STOML3, SYCP1, SYT10, TAC1, TACR3, TAF11L11, TBC1D3D, TEKT1, TEX15, TEX26, TFF2, TGIF2LX, TLE7, TM4SF20, TM4SF4, TMCO5A, TMEM196, TMEM212, TRDN, TRIM48, TRPA1, TSPAN19, TTC29, TTLL10, TUBA3C, TUBA4B, UGT1A8, UGT2B15, UGT3A1, UPK1B, VAX1, VGLL2, VWA3A, VWA3B, WDR38, WFDC6, ZFP42, ZNF679, ZNF695, ZNF716, ZNF722, ZNF723, ZNF729
Column: mmc1.xlsx-Sheet1-gene_name

Paper: PMC11328102
